Paper: PMC6992580
Gene lists read by software from the paper's tables and supplementary files (Rummagene). Names were converted to human gene symbols, whatever the organism studied; row order is not kept.

Column: fendo-10-00912.nxml--Gene
Caption: defects and sometimes preceded the identification of the correspondent human genetic mutations (summarized in **Table 1**)  Animal models of THHMCT8SBP2DIO2THRATHRB
Genes (5): THRB, SECISBP2, THRA, SLC16A2, DIO2
